Paper: PMC3357316
Gene lists read by software from the paper's tables and supplementary files (Rummagene). Names were converted to human gene symbols, whatever the organism studied; row order is not kept.

Column: v1.xml-Table_1-CD_number
Genes (21): GYPB, CD68, GYPA, SIGLEC5, CD34, GYPC, CD52, SELL, CD24, SIGLEC9, SPN, NCAM1, PTPRC, CD22, SELE, MUC1, CD33, SIGLEC1, SIGLEC7, SELP, SIGLEC6
